Source: Rummagene, which extracts columns of genes from supplementary tables. Genes are given as human symbols even where the study used another organism, and not in the table's order.

Genes (7): KRT27, KRT32, KRT6A, KRT80, KRT82, KRT84, TCHH
Column: animals-14-02858.nxml-Table_2-Protein_Name

Paper: PMC11482551
